Paper: PMC12686428 (part 1 of 10)
Source: Rummagene, which extracts columns of genes from supplementary tables. Genes are given as human symbols even where the study used another organism, and not in the table's order.

Column: 12276_2025_1573_MOESM2_ESM.xls-Supplementary_Table_3-Supplementary_Table_3_Curated_gene_signatures_used_to_characterize_CD8_T_cells
Genes (10): ACTN1, CCR7, FOXO1, FOXP1, IL7R, KLF2, KLF3, LEF1, SELL, TCF7

Column: 12276_2025_1573_MOESM2_ESM.xls-Supplementary_Table_3-Unnamed_1
Genes (40): BATF, CD300A, CD38, CD44, CD69, CX3CR1, EOMES, FAS, FASLG, FCGR3A, FGFBP2, FOS, FOSB, HOPX, ID2, ID3, IRF4, JUN, JUNB, JUND, KLRB1, KLRD1, KLRF1, KLRG1, KLRK1, NKG7, NR4A1, NR4A2, NR4A3, PBX3, PRDM1, RUNX3, STAT1, STAT2, STAT4, STAT5A, STAT6, TBX21, ZEB2, ZNF683

Column: 12276_2025_1573_MOESM2_ESM.xls-Supplementary_Table_3-Unnamed_2
Genes (14): BTLA, CD160, CD244, CTLA4, ENTPD1, HAVCR2, LAG3, LAIR1, LAYN, LILRB1, PDCD1, TIGIT, TOX, VSIR

Column: 12276_2025_1573_MOESM2_ESM.xls-Supplementary_Table_3-Unnamed_3
Genes (56): BATF, CALM1, CALM2, CALM3, CAST, CD247, CD3D, CD3E, CD3G, CSK, DOK1, DOK2, DUSP1, DUSP10, DUSP2, DUSP4, DUSP5, FOS, FOSB, FOSL1, FOSL2, FYN, IRF4, JUN, JUNB, JUND, LAT, LCK, NFATC1, NFATC2, NFATC3, NFATC4, NR4A1, NR4A2, NR4A3, PAG1, PLCG1, PLCG2, PLEK, PPP3CA, PPP3CC, PTPN11, PTPN2, PTPN22, PTPN4, PTPN6, PTPN7, PTPRC, PTPRCAP, S100A10, S100A11, S100A13, S100A4, S100A6, SH2D2A, ZAP70

Column: 12276_2025_1573_MOESM2_ESM.xls-Supplementary_Table_3-Unnamed_4
Genes (22): CAPN2, CST3, CST7, CSTB, CTSA, CTSB, CTSC, CTSD, CTSW, GNLY, GZMA, GZMB, GZMH, GZMK, IFNG, LAMP1, LAMP3, PRF1, SERPINB1, SERPINB6, SERPINB9, TNF

Column: 12276_2025_1573_MOESM2_ESM.xls-Supplementary_Table_3-Unnamed_5
Genes (14): ADAM10, ADAM8, CD70, CSF1, IL10RA, IL16, IL17RA, IL18RAP, IL21R, IL2RB, IL2RG, IL32, IL9R, METRNL

Column: 12276_2025_1573_MOESM2_ESM.xls-Supplementary_Table_3-Unnamed_6
Genes (16): CCL3, CCL4, CCL4L1, CCL4L2, CCL5, CCR4, CCR5, CCR7, CXCL13, CXCL8, CXCR3, CXCR4, CXCR5, CXCR6, XCL1, XCL2

Column: 12276_2025_1573_MOESM2_ESM.xls-Supplementary_Table_3-Unnamed_7
Genes (5): IFNA1, IFNAR1, KLRK1, SESN2, TAB1

Column: 12276_2025_1573_MOESM2_ESM.xls-Supplementary_Table_3-Unnamed_8
Genes (13): CBLB, DGKA, EGR2, EGR3, ITCH, IZUMO1R, LAG3, NFATC2, NR4A1, NRP1, NT5E, RNF128, TOB1

Column: 12276_2025_1573_MOESM2_ESM.xls-Supplementary_Table_3-Unnamed_9
Genes (11): CHUK, IKBKB, IKBKG, NFKB1, NFKB2, NFKBIA, NFKBIB, NFKBIZ, REL, RELA, RELB

Column: 12276_2025_1573_MOESM2_ESM.xls-Supplementary_Table_3-Unnamed_10
Genes (163): ANAPC11, ANAPC16, ANAPC5, ATG12, ATG14, ATG3, ATG4D, ATG5, ATM, ATOX1, ATR, BAG1, BAG3, BAG5, CABIN1, CAMK2G, CAT, CCAR2, CCS, CDC26, CDK4, CDK6, CDKN1A, CDKN2C, CDKN2D, CEBPB, CHMP2A, CHMP2B, CHMP3, CHMP4A, CHMP7, CITED2, CREBBP, CXCL8, CYBA, CYCS, DNAJB1, DNAJB6, DNAJC2, DYNLL1, DYNLL2, EED, EEF1A1, EHMT1, EHMT2, ELOB, ELOC, ETS1, FKBP4, FOS, GABARAP, GABARAPL1, GABARAPL2, GPX1, GSK3B, GSTP1, HIF1A, HIKESHI, HMGA1, HSBP1, HSF1, HSP90AA1, HSP90AB1, HSPA1A, HSPA1B, HSPA4, HSPA5, HSPA6, HSPA8, HSPH1, JUN, KDM6B, LAMTOR1, LAMTOR2, LAMTOR4, LAMTOR5, MAP1LC3B, MAP2K3, MAPK1, MAPKAPK3, MDM4, MINK1, MTMR14, NCF1, NFKB1, NUP210, P4HB, PRDX1, PRDX2, PRDX3, PRDX5, PRDX6, PSMA1, PSMA2, PSMA3, PSMA4, PSMA5, PSMA6, PSMA7, PSMB1, PSMB10, PSMB2, PSMB3, PSMB6, PSMB8, PSMB9, PSMC1, PSMC3, PSMC4, PSMC5, PSMC6, PSMD12, PSMD13, PSMD14, PSMD2, PSMD3, PSMD6, PSMD7, PSMD8, PSMD9, PSME1, PSME2, PSMF1, PTGES3, RANBP2, RB1CC1, RBBP4, RBX1, RELA, RHEB, RPA2, RPA3, RPS19BP1, RPS27A, RPS6KA1, RPS6KA3, SEM1, SOD1, ST13, STAT3, TERF1, TERF2IP, TFDP2, TINF2, TNIK, TNRC6A, TNRC6B, TNRC6C, TPR, TXN, TXN2, UBA52, UBB, UBC, UBE2D1, UBE2D2, UBE2D3, UVRAG, VCP, VHL, WDR45, WIPI2, YWHAE

Column: 12276_2025_1573_MOESM2_ESM.xls-Supplementary_Table_3-Unnamed_11
Genes (20): MAP2K1, MAP2K2, MAP2K3, MAP2K7, MAP3K4, MAP3K5, MAP3K7, MAP3K8, MAP4K1, MAP4K5, MAPK1, MAPK10, MAPK11, MAPK13, MAPK14, MAPK1IP1L, MAPK3, MAPK8, MAPK9, MAPKAPK3

Column: 12276_2025_1573_MOESM2_ESM.xls-Supplementary_Table_3-Unnamed_12
Genes (14): ICAM2, ICAM3, ITGA1, ITGA4, ITGAE, ITGAL, ITGAM, ITGB1, ITGB2, ITGB7, S1PR1, SELL, SELPLG, VCAM1

Column: 12276_2025_1573_MOESM2_ESM.xls-Supplementary_Table_3-Unnamed_13
Genes (50): APOL1, APOL2, APOL6, BST2, CMPK2, DDX60, DDX60L, GBP1, GBP2, GBP3, GBP4, GBP5, IFI30, IFI35, IFI44, IFI44L, IFI6, IFIH1, IFIT1, IFIT2, IFIT3, IFIT5, IFITM1, IFITM2, IFITM3, IFNGR1, IRF1, IRF4, IRF7, IRF8, IRF9, ISG15, ISG20, JAK1, JAK2, MX1, OAS1, OAS2, OAS3, PARP10, PARP12, PARP14, RIGI, SOCS1, SOCS3, STAT1, STAT2, TRIM14, TRIM21, TRIM22

Column: 12276_2025_1573_MOESM2_ESM.xls-Supplementary_Table_3-Unnamed_14
Genes (91): ATP1B3, ATP2A3, ATP2B1, ATP2B4, ATP5F1A, ATP5F1B, ATP5F1C, ATP5F1D, ATP5F1E, ATP5IF1, ATP5MC1, ATP5MC2, ATP5MC3, ATP5ME, ATP5MF, ATP5MG, ATP5MJ, ATP5MK, ATP5PB, ATP5PD, ATP5PF, ATP5PO, ATP6AP1, ATP6AP2, ATP6V0B, ATP6V0C, ATP6V0D1, ATP6V0E1, ATP6V0E2, ATP6V1D, ATP6V1F, ATP6V1G1, ATP8B2, ATP8B4, COX16, COX17, COX4I1, COX5A, COX5B, COX6A1, COX6B1, COX6C, COX7A2, COX7B, COX7C, COX8A, COXFA4, CYC1, NDUFA1, NDUFA10, NDUFA11, NDUFA12, NDUFA13, NDUFA2, NDUFA3, NDUFA5, NDUFA6, NDUFAB1, NDUFAF3, NDUFAF4, NDUFAF8, NDUFB10, NDUFB11, NDUFB2, NDUFB3, NDUFB4, NDUFB6, NDUFB7, NDUFB8, NDUFB9, NDUFC1, NDUFC2, NDUFS2, NDUFS3, NDUFS5, NDUFS6, NDUFS7, NDUFS8, NDUFV1, NDUFV2, SDHA, SDHB, SURF1, SURF4, TCIRG1, UQCRB, UQCRC1, UQCRC2, UQCRFS1, UQCRH, UQCRQ

Column: 12276_2025_1573_MOESM2_ESM.xls-Supplementary_Table_3-Unnamed_15
Genes (18): ADH5, ALDOA, ENO1, GAPDH, GPI, GYG1, IDH2, LDHA, LDHB, MDH1, MDH2, PFKFB3, PGAM1, PGK1, PKM, SLC2A3, SLC2A8, TPI1

Column: 12276_2025_1573_MOESM2_ESM.xls-Supplementary_Table_3-Unnamed_16
Genes (14): ACAA1, ACADM, ACADVL, ACSL5, ALDH16A1, ALDH9A1, DECR1, ECH1, ECHS1, HADHA, HSD17B10, PEX16, SCP2, SLC27A2

Column: 12276_2025_1573_MOESM2_ESM.xls-Supplementary_Table_3-Unnamed_17
Genes (8): BAK1, BAX, BCL2L11, BID, BIN1, BIN2, CASP3, CASP8

Column: 12276_2025_1573_MOESM2_ESM.xls-Supplementary_Table_3-Unnamed_18
Genes (6): BAG3, BAG4, BCL11B, BCL2L1, BIRC3, GADD45B

Column: 12276_2025_1573_MOESM2_ESM.xls-Supplementary_Table_4-Supplementary_Table_4_Curated_gene_signatures_used_to_characterize_CD4_T_cells
Genes (12): ACTN1, BTG1, BTG2, CCR7, FOXP1, IL7R, KLF2, KLF3, LEF1, SELL, TCF7, TOB1

Column: 12276_2025_1573_MOESM2_ESM.xls-Supplementary_Table_4-Unnamed_1
Genes (31): AHR, BATF, CD300A, CD38, CD44, CD69, CX3CR1, EOMES, FAS, FGFBP2, FOS, FOSB, FOSL2, HOPX, ID2, ID3, JUN, JUNB, JUND, KLRB1, KLRD1, KLRG1, NKG7, NR4A1, NR4A2, PRDM1, RUNX3, STAT1, STAT3, TBX21, ZEB2

Column: 12276_2025_1573_MOESM2_ESM.xls-Supplementary_Table_4-Unnamed_2
Genes (10): BTLA, CTLA4, ENTPD1, HAVCR2, LAG3, LAYN, PDCD1, TIGIT, TOX, VSIR

Column: 12276_2025_1573_MOESM2_ESM.xls-Supplementary_Table_4-Unnamed_3
Genes (56): BATF, CALM1, CALM2, CALM3, CAST, CD247, CD3D, CD3E, CD3G, CD4, CSK, DOK2, DUSP1, DUSP16, DUSP2, DUSP4, FOS, FOSB, FOSL2, FYN, IRF1, JUN, JUNB, JUND, LAT, LCK, MAP2K3, MAP3K4, MAP3K8, MAP4K1, NFATC1, NFATC2, NFKB2, NFKBIA, NFKBIZ, NR4A1, NR4A2, PLEK, PTPN11, PTPN13, PTPN2, PTPN22, PTPN4, PTPN6, PTPN7, PTPRC, PTPRCAP, REL, RELB, S100A10, S100A11, S100A4, S100A6, SH2D1A, SH2D2A, ZAP70

Column: 12276_2025_1573_MOESM2_ESM.xls-Supplementary_Table_4-Unnamed_4
Genes (19): CAPN2, CST7, CTSA, CTSB, CTSC, CTSD, CTSH, CTSW, GNLY, GZMA, GZMB, GZMH, GZMK, GZMM, IFNG, PLEK, PRF1, SERPINB9, TNF

Column: 12276_2025_1573_MOESM2_ESM.xls-Supplementary_Table_4-Unnamed_5
Genes (23): ADAM12, ADAM19, ADAM8, CD70, CSF1, CSF2, IL10RA, IL12RB2, IL17A, IL17F, IL1R1, IL1R2, IL21, IL21R, IL26, IL2RA, IL2RB, IL2RG, IL32, IL6R, TGFB1, TGFBR2, TGFBR3

Column: 12276_2025_1573_MOESM2_ESM.xls-Supplementary_Table_4-Unnamed_6
Genes (16): CCL20, CCL3, CCL4, CCL5, CCR4, CCR5, CCR6, CCR7, CCR8, CXCL13, CXCL8, CXCR3, CXCR4, CXCR5, CXCR6, XCL1

Column: 12276_2025_1573_MOESM2_ESM.xls-Supplementary_Table_4-Unnamed_7
Genes (376): AAAS, ACD, AGO1, AGO3, AGO4, AJUBA, AKT1S1, AMBRA1, ANAPC1, ANAPC10, ANAPC11, ANAPC15, ANAPC16, ANAPC2, ANAPC4, ANAPC5, ANAPC7, AQP8, ARNT, ASF1A, ATG10, ATG101, ATG12, ATG13, ATG14, ATG16L1, ATG3, ATG4A, ATG4B, ATG4C, ATG4D, ATG5, ATG7, ATG9A, ATG9B, ATM, ATOX1, ATP7A, ATR, BAG1, BAG2, BAG3, BAG4, BAG5, BECN1, BMI1, CA9, CABIN1, CAMK2A, CAMK2B, CAMK2D, CAMK2G, CAT, CBX2, CBX4, CBX6, CBX8, CCAR2, CCNA1, CCNA2, CCNE1, CCNE2, CCS, CDC16, CDC23, CDC26, CDC27, CDK2, CDK4, CDK6, CDKN1A, CDKN1B, CDKN2A, CDKN2B, CDKN2C, CDKN2D, CEBPB, CHMP2A, CHMP2B, CHMP3, CHMP4A, CHMP4B, CHMP4C, CHMP6, CHMP7, CITED2, CREBBP, CUL2, CXCL8, CYBA, CYBB, CYCS, DNAJB1, DNAJB6, DNAJC2, DNAJC7, DYNLL1, DYNLL2, E2F1, E2F2, E2F3, EED, EEF1A1, EGLN1, EGLN2, EGLN3, EHMT1, EHMT2, ELOB, ELOC, EP300, EP400, EPAS1, EPO, ERF, ERO1A, ETS1, ETS2, EZH2, FKBP4, FOS, FZR1, GABARAP, GABARAPL1, GABARAPL2, GPX1, GPX2, GPX3, GPX5, GPX6, GPX7, GPX8, GSK3B, GSR, GSTP1, HDAC6, HIF1A, HIF1AN, HIF3A, HIGD1A, HIKESHI, HIRA, HMGA1, HMGA2, HSBP1, HSF1, HSP90AA1, HSP90AB1, HSPA12A, HSPA12B, HSPA13, HSPA14, HSPA1A, HSPA1B, HSPA1L, HSPA2, HSPA4, HSPA4L, HSPA5, HSPA6, HSPA8, HSPA9, HSPH1, ID1, IFNB1, IGFBP7, IL1A, IL6, JUN, KAT5, KDM6B, LAMTOR1, LAMTOR2, LAMTOR3, LAMTOR4, LAMTOR5, LIMD1, LMNB1, MAP1LC3A, MAP1LC3B, MAP1LC3C, MAP2K3, MAP2K4, MAP2K6, MAP2K7, MAP3K5, MAP4K4, MAPK1, MAPK10, MAPK11, MAPK14, MAPK3, MAPK7, MAPK8, MAPK9, MAPKAPK2, MAPKAPK3, MAPKAPK5, MDM2, MDM4, MINK1, MLST8, MOV10, MRE11, MTMR14, MTMR3, MTOR, NBN, NCF1, NCF2, NCF4, NDC1, NFKB1, NOX4, NOX5, NUDT2, NUP107, NUP133, NUP153, NUP155, NUP160, NUP188, NUP205, NUP210, NUP214, NUP35, NUP37, NUP43, NUP50, NUP54, NUP58, NUP62, NUP85, NUP88, NUP93, NUP98, P4HB, PHC1, PHC2, PHC3, PIK3C3, PIK3R4, POM121, POM121C, POT1, PRDX1, PRDX2, PRDX3, PRDX5, PRDX6, PRKAA1, PRKAA2, PRKAB1, PRKAB2, PRKAG1, PRKAG2, PRKAG3, PSMA1, PSMA2, PSMA3, PSMA4, PSMA5, PSMA6, PSMA7, PSMA8, PSMB1, PSMB10, PSMB11, PSMB2, PSMB3, PSMB4, PSMB5, PSMB6, PSMB7, PSMB8, PSMB9, PSMC1, PSMC2, PSMC3, PSMC4, PSMC5, PSMC6, PSMD1, PSMD10, PSMD11, PSMD12, PSMD13, PSMD14, PSMD2, PSMD3, PSMD4, PSMD5, PSMD6, PSMD7, PSMD8, PSMD9, PSME1, PSME2, PSME3, PSME4, PSMF1, PTGES3, RAD50, RAE1, RANBP2, RB1, RB1CC1, RBBP4, RBBP7, RBX1, RELA, RHEB, RING1, RNF2, RPA1, RPA2, RPA3, RPS19BP1, RPS27A, RPS6KA1, RPS6KA2, RPS6KA3, RPTOR, RRAGA, RRAGB, RRAGC, RRAGD, SCMH1, SEH1L, SEM1, SIRT1, SOD1, SOD2, SOD3, SP1, ST13, STAT3, SUZ12, TERF1, TERF2, TERF2IP, TFDP1, TFDP2, TINF2, TNIK, TNRC6A, TNRC6B, TNRC6C, TP53, TPR, TSC1, TSC2, TXN, TXN2, TXNRD1, TXNRD2, UBA52, UBB, UBC, UBE2C, UBE2D1, UBE2D2, UBE2D3, UBE2E1, UBN1, ULK1, UVRAG, VCP, VEGFA, VHL, WDR45, WDR45B, WIPI1, WIPI2, WTIP, YWHAE

Column: 12276_2025_1573_MOESM2_ESM.xls-Supplementary_Table_4-Unnamed_8
Genes (12): ICAM2, ITGA4, ITGA6, ITGAE, ITGAL, ITGAM, ITGB1, ITGB2, ITGB7, S1PR1, SELL, SELPLG

Column: 12276_2025_1573_MOESM2_ESM.xls-Supplementary_Table_4-Unnamed_9
Genes (29): APOL6, BST2, GBP1, GBP2, GBP4, GBP5, IFI16, IFI35, IFI44L, IFI6, IFITM1, IFITM2, IFITM3, IFNAR2, IFNGR1, IRF1, ISG15, ISG20, MX1, OAS1, OAS2, OASL, PARP8, PARP9, SOCS1, SOCS3, STAT1, STAT3, TRIM22

Column: 12276_2025_1573_MOESM2_ESM.xls-Supplementary_Table_4-Unnamed_10
Genes (14): CCR4, CTLA4, ENTPD1, FOXP3, HAVCR2, ICOS, IKZF2, IKZF4, IL10RA, IL2RA, LAG3, PDCD1, TGFB1, TIGIT

Column: 12276_2025_1573_MOESM2_ESM.xls-Supplementary_Table_4-Unnamed_11
Genes (14): CD2, CD27, CD28, CD40LG, CD44, CD48, CD84, ICOS, SLAMF1, TNFRSF18, TNFRSF1B, TNFRSF25, TNFRSF4, TNFRSF9

Column: 12276_2025_1573_MOESM2_ESM.xls-Supplementary_Table_4-Unnamed_12
Genes (54): ATP1B1, ATP1B3, ATP2B1, ATP2B4, ATP5F1A, ATP5F1B, ATP5F1C, ATP5F1D, ATP5F1E, ATP5IF1, ATP5MC1, ATP5MC2, ATP5MC3, ATP5ME, ATP5MF, ATP5MG, ATP5MJ, ATP5MK, ATP5PB, ATP5PD, ATP5PF, ATP5PO, ATP6V0B, ATP6V0C, COX16, COX17, COX5A, COX6A1, COX6C, COX8A, CYCS, ISCU, MT-ATP6, MT-ATP8, MT-CO1, MT-CO3, MT-CYB, MT-ND1, MT-ND2, MT-ND3, MT-ND4, MT-ND4L, MTCH1, NDUFA13, NDUFA6, NDUFB2, NDUFC1, NDUFV2, SURF4, UQCR10, UQCR11, UQCRB, UQCRC2, UQCRHL

Column: 12276_2025_1573_MOESM2_ESM.xls-Supplementary_Table_4-Unnamed_13
Genes (17): ALDOA, ENO1, GAPDH, GPI, GYG1, LDHA, LDHB, PFKFB3, PGAM1, PGK1, PKM, SLC16A1, SLC2A3, TPI1, UBB, UBC, UGP2

Column: 12276_2025_1573_MOESM2_ESM.xls-Supplementary_Table_4-Unnamed_14
Genes (63): ABHD3, ACADVL, ACOT9, AHR, ALOX5AP, AP2M1, AP2S1, APOBEC3C, APOBEC3G, APOBEC3H, APOL6, ARF1, ARF5, B3GALT2, B4GALT1, BMAL1, CAV1, CDIPT, CERK, CLTA, CPNE7, DBI, ELOVL1, ELOVL5, EPHX2, FABP5, FURIN, GDE1, GK, GPX1, GPX4, HDLBP, HPGD, IDH2, IDI1, INPP4B, INPP5D, INPP5F, INSIG1, KDSR, LDLRAP1, LPCAT1, MFSD2A, NCOA3, NDUFAB1, NEU1, NPC2, NUDT7, P4HB, PLAAT3, PLIN2, PPP1CA, PPP1CB, PPP1CC, PTGES3, SAR1B, SARDH, SC5D, SGMS1, SH3KBP1, SREBF2, STARD7, TNFAIP8

Column: 12276_2025_1573_MOESM2_ESM.xls-Supplementary_Table_4-Unnamed_15
Genes (6): BAG3, BAX, BCL2L11, CASP1, CASP4, CYCS

Column: 12276_2025_1573_MOESM2_ESM.xls-Supplementary_Table_4-Unnamed_16
Genes (6): BCL2, BCL2L1, BIN1, BIN2, BIRC3, MCL1

Column: 12276_2025_1573_MOESM2_ESM.xls-Supplementary_Table_5-Supplementary_Table_5_Curated_gene_signatures_used_to_characterize_myeloid_cells
Genes (15): CCL5, CCR7, CD40, CD86, CXCL10, CXCL11, CXCL9, IDO1, IL1A, IL1B, IL6, IRF1, IRF5, KYNU, TNF

Column: 12276_2025_1573_MOESM2_ESM.xls-Supplementary_Table_5-Unnamed_1
Genes (34): CCL13, CCL17, CCL18, CCL20, CCL22, CCL24, CCL4, CD276, CLEC7A, CTSA, CTSB, CTSC, CTSD, EGF, FASLG, FN1, IL4R, IRF4, LYVE1, MMP14, MMP19, MMP9, MSR1, TGFB1, TGFB2, TGFB3, TNFSF12, TNFSF8, VEGFA, VEGFB, VEGFC, VEGFD, VTCN1, WNT7B

Column: 12276_2025_1573_MOESM2_ESM.xls-Supplementary_Table_5-Unnamed_2
Genes (25): CCND2, CCNE1, CD44, CXCR4, E2F3, EDN1, EZH2, FGF18, FGFR1, FYN, HEY1, ITGAV, JAG1, JAG2, MMP9, NOTCH1, PDGFA, PTK2, SPP1, STC1, TNFAIP6, TYMP, VAV2, VCAN, VEGFA

Column: 12276_2025_1573_MOESM2_ESM.xls-Supplementary_Table_5-Unnamed_4
Genes (10): IL10, IL11, IL13, IL18BP, IL1R2, IL1RN, IL4, TGFB1, TNFRSF1A, TNFRSF1B

Column: 12276_2025_1573_MOESM2_ESM.xls-Supplementary_Table_5-Unnamed_5
Genes (10): CCL13, CCL17, CCL2, CCL22, CCL3, CCL5, CCL7, CCL8, IL1B, TNF

Column: 12276_2025_1573_MOESM2_ESM.xls-Supplementary_Table_5-Unnamed_6
Genes (97): ANLN, ANP32E, ATAD2, AURKA, AURKB, BIRC5, BLM, BRIP1, BUB1, CASP8AP2, CBX5, CCNB2, CCNE2, CDC20, CDC25C, CDC45, CDC6, CDCA2, CDCA3, CDCA7, CDCA8, CDK1, CENPA, CENPE, CENPF, CENPU, CHAF1B, CKAP2, CKAP2L, CKAP5, CKS1B, CKS2, CLSPN, CTCF, DLGAP5, DSCC1, DTL, E2F8, ECT2, EXO1, FEN1, G2E3, GAS2L3, GINS2, GMNN, GTSE1, HELLS, HJURP, HMGB2, HMMR, JPT1, KIF11, KIF20B, KIF23, KIF2C, LBR, MCM2, MCM4, MCM5, MCM6, MKI67, MSH2, NASP, NCAPD2, NDC80, NEK2, NUF2, NUSAP1, PCNA, PIMREG, POLA1, POLD3, PRIM1, PSRC1, RAD51, RAD51AP1, RANGAP1, RFC2, RPA2, RRM1, RRM2, SLBP, SMC4, TACC3, TIPIN, TMPO, TOP2A, TPX2, TTK, TUBB4B, TYMS, UBE2C, UBR7, UHRF1, UNG, USP1, WDR76

Column: 12276_2025_1573_MOESM2_ESM.xls-Supplementary_Table_5-Unnamed_7
Genes (49): BIRC3, BMAL2, BMP2K, BTG1, BZW1, CCL17, CCL19, CCL22, CCR7, CYRIA, EBI3, ERICH1, FSCN1, GCSAM, GRSF1, ID2, IL32, IL7R, INSM1, KDM2B, KIF2A, LAD1, LAMP3, LY75, MARCKS, MARCKSL1, MGLL, MLLT6, MREG, NAV1, NDE1, NFKB1, NRP2, NUB1, PLEKHG1, POGLUT1, PPP1R9B, RAB9A, RFTN1, SIAH2, SOCS2, SPG11, TBC1D4, TNFAIP2, TNFRSF11B, TUBB6, TXN, TXNDC11, UVRAG

Column: 12276_2025_1573_MOESM2_ESM.xls-Supplementary_Table_5-Unnamed_8
Genes (38): ADCY6, ADORA2A, ANKRD33B, ANXA3, ARHGAP28, BMP2K, CCSER2, CDKN2B, CLU, CNR1, CNR2, DAP, ENO2, EXTL1, FAH, GPR52, GYG1, GYG2, HIVEP1, IL15, IL15RA, INSM1, ITGB8, NET1, NUDT17, OGFR, PCGF5, PHF24, RABGAP1, RNF115, SAMSN1, SERINC5, SLC22A23, SLCO5A1, SOCS2, STAP2, TMEM123, ZC2HC1A

Column: 12276_2025_1573_MOESM2_ESM.xls-Supplementary_Table_5-Unnamed_9
Genes (13): ANXA1, CCR7, CD274, ENTPD1, FTL, IDO1, IL10, IL27, IRF1, IRF2, SOCS2, STAB1, STAT3
